Gene lists read by software from the paper's tables and supplementary files (Rummagene). Names were converted to human gene symbols, whatever the organism studied; row order is not kept.

Genes (13): ACAA2, COL19A1, CORIN, DNAH11, ELMO1, MYH9, N4BP2, SDC3, SENP6, SIPA1L2, STAU2, TCF7L2, ZNHIT3
Column: ajas-19-0480.nxml--Gene_symbol
Caption: mutations in the TALEN- or homologous recombination-treated pigs were expected to have deleterious effects (**Table 1**)  Summary of indels in coding genes in GGTA1 knockout Yucatan miniature pigsSDC3ACAA2COL19A1SENP6ENSSSCG00000021219ENSSSCG00000013715STAU2MYH9N4BP2CORINENSSSCG00000022986DNAH11ZNHIT3ENSSSCG00000023343SIPA1L2TCF7L2ELMO1

Paper: PMC6946973
